Paper: PMC11882776 (part 2 of 14)
Source: Rummagene, which extracts columns of genes from supplementary tables. Genes are given as human symbols even where the study used another organism, and not in the table's order.

Column: 41598_2025_89760_MOESM4_ESM.xlsx-Epi6-gene
Genes (2308): CA2 ORAI2 APBB1IP ANKRD44 RILPL2 CARD14 LTB ITGA3 SIRT7 MFHAS1 PGRMC1 F3 CD6 AKR1E2 SAMD4B DGCR8 TRPM4 ROBO1 MVB12B LYZ MYO1G RAB8B FCHO2 DHX34 FTL PCDH1 CEMIP2 ATP2A2 RAI1 RELB LIPA ADGRE5 HSD11B2 TENT5B UVRAG MFN1 IL32 TYROBP CDC25B NQO1 AGAP1 NRARP TDRD10 S100A4 LPIN3 CRACDL PLEKHN1 TSPYL2 LDHB ARL4D FZR1 SEC14L1 PLSCR3 LPAR3 SRGN ZEB2 SPATA13 RASAL3 CYP4F12 RAC1 SERPINB9 LLGL2 OXSR1 DAP NR1D1 ST14 EXT1 LIN7C ZNF331 ID4 TUBA4A RAB18 SNRPB2 IL2RB WDR36 DEGS2 XDH ZDHHC17 RNF217 BMP1 PCNX1 DENND4A TMT1A CYFIP2 GIMAP4 B4GALT4 PKD1 MYO1D STK4 PARD6G RUSC1 QTRT1 DSG3 AXIN1 BHLHE40 ITPRIP ABHD17C ADGRG7 GGA3 CD69 SETD5 UBA52 ATP1A1 ABCA2 IL7R PPRC1 UBXN7 MAP3K6 KPNA1 FGD3 TBC1D22B CFL1 PLAT IKZF3 NCKAP1 SPI1 POLE PIK3AP1 MAP3K20 KHDC4 PRICKLE3 SH3GL1 NCKAP1L ANKRD37 PSMD2 ABLIM1 MKI67 BDH1 NAPRT IGFLR1 SEL1L3 LRPPRC HDHD5 C1QB PTGFRN STON2 CD2AP DSP YWHAG STAT5A RHOC KLF4 FDPS MINK1 ZNF562 TRANK1 ERAP1 PGLYRP3 TET3 ADAM8 GRHL3 ATAD3B MED22 SEPTIN1 IGSF9 HOXD10 CSRNP1 SLC43A3 LDLRAD4 DVL2 LITAF KLF8 SLC3A2 HSD17B11 BOK DOCK11 ANKS3 MPHOSPH9 KRT13 FRMD6 ATAT1 GNPTAB KRT6C VANGL1 GPRIN2 EPPK1 CRIP1 C12orf57 GSTO2 LRRC42 S100A11 ATP6AP1 WDR6 PPP1R37 FCER1G FTH1 MTHFD1L MYOF CLK2 PLPP2 HERPUD1 CDKN2B TMPRSS4 ANGPTL4 NIT1 MOV10 SLC7A5 ABTB3 MAP3K14 TNFRSF12A MT-ND1 CYFIP1 FGFBP1 ITGB6 TRAF1 TNRC6B PATZ1 SLC6A8 KRT19 EIF4EBP1 PDE7A KCTD15 TUBB6 CEP170B ANKRD29 PPP1R18 CTNND1 SPINT2 FCHSD2 BLCAP MYH9 SP110 CYB5R1 LYN RHBDL2 MYO5B CUL4A MAPK6 P3H2 ZSWIM4 HELB CD9 PNRC1 PPP2CB SPRR1B RAB27B POLR2H WDR70 ZNF219 CYTIP PPT1 PTK2 MAPK13 MYO5C DVL1 IGSF3 COXFA4L2 GPC1 HNRNPUL1 HAVCR2 TNS3 TFAP2C PITRM1 MDN1 ARHGAP23 HCST REPS1 TMEM45A HSPB1 PROM2 GJB5 SPIRE2 NEK6 EMP3 RGL2 RCSD1 LCP2 MAGI1 AGPAT2 ANXA6 GNG2 TRERF1 YWHAE ITPR3 SYNJ2 TRIM16 SLC9A1 SEMA3C SPINK5 CD46 ELOVL5 CNOT12 RGS2 ZBTB7C YOD1 ABCB6 SP1 BNIP3L PAWR FGD2 ALS2CL FOXK2 AARS1 LY6G5B ANO1 TRAF3IP2 NDUFB11 HUS1 AP1S3 DAG1 HR NAA20 EDN1 SNX17 P3H4 CYTH1 SOX9 TMEM68 GRHL1 HEBP2 CAMSAP2 PTHLH CCDC85C PTPN1 PLAUR PARP9 CKLF RASSF7 ARHGAP8 ITGAX CRY2 TMEM132A SPICE1 TSC22D4 POLR1C FAM219A KMT2A ATG4D COQ4 ANXA3 TNFSF13 LNPEP PTGER4 RIPK4 UBL3 AMOTL2 SLA MAP4K1 KLF3 RBPJ YWHAQ PLXND1 ATP5F1E DNAJA1 RNF152 PTK6 CDKN2A ACSL5 CCNI IL6R HMGCR CTNNA1 EPN2 TRAF7 TIMP1 CAPN2 SEH1L PTPN3 SELL PHF3 CLIP4 SACK1F TTC39C EXOSC7 RARA TENT5C VPS45 MYL12A GTPBP2 MYO18A LY75 ANKRD10 SSH3 CLCA2 SACK1A RAB10 ESRP1 VAPA KRT17 IFFO2 KIF1C SMAP2 CDCP1 TOM1L1 PTPRJ ST3GAL5 DOT1L KIFC2 LRRC47 PDLIM7 NR4A1 ITPKC MEX3D MYO1E TECR LLGL1 DYNC1LI2 CTPS1 CCNL1 TFG NFATC2 MT-ND2 SLCO3A1 DLG5 CSTF3 A2ML1 TACC2 LMO7 TONSL ALOX5 NEBL TMEM134 KLHL5 MARVELD2 SULT2B1 SOX7 TLN1 OVOL2 PRKCI MCM7 HNRNPLL PRKAR1A FUT3 SLC1A4 MBOAT1 SNX21 ARHGAP30 SREBF1 ZNF544 STAP2 RNF145 SRRM1 NDRG4 RAB27A APTX YEATS2 COBLL1 WDR77 LPIN2 MSN CLMB EPHB3 HCLS1 LSS ABCA12 SOCS1 CLUH SIPA1 CD37 GIPC1 SS18L1 UBTD2 TSC22D3 GRB7 GAN MIF TMSB4X CTBP2 AIP TMCC3 SMAD7 TCIRG1 LYPD6B GLCCI1 PRELID2 CAPN1 PFN1 TBC1D8 TPD52L1 HGS PUS7 APOL1 NOL6 DNAJC11 PPP1R14C PUM1 ATP2A3 ARHGEF6 SOX15 AHNAK TCERG1 S100A2 NEK7 GPD2 LYSMD2 TMED3 CEBPG MORC2 SNX20 EHF RIOX2 OPLAH STX3 GALE VMP1 ARPC1B ZBTB1 KRT16 CCDC88B MACROD1 ADRB2 EIF1 WDR45B PCF11 TNK1 ARHGAP32 PRPF39 IKZF2 PHLDB3 SBF1 PYCR1 WRN DDR1 CCDC137 RHOV TUFT1 HMOX1 IRF6 ITGB4 KIF1B EPC1 CSNK1E GNAI2 RRAGD EPS8L2 EZR CDH3 OCLN FLI1 ADGRF4 LPXN DCAF4 GNL3 NAT9 TM7SF3 GANC PBXIP1 EBNA1BP2 ANAPC7 MT-ND4 KLHL6 TJP1 SCNN1A CEP72 EXOC6B SVIL AGRN NFKBIE PIK3CB ARRDC2 GPSM3 WNT9A UBE4B MET PLK2 IQGAP2 LARS1 CADM4 ARHGAP4 WDR43 QSOX1 NMB DCBLD1 SMURF1 RAPH1 INO80B MYO1C LAD1 FAT2 NFKBIL1 HMGCS1 SLC12A7 CLEC2A RPF2 CBLB TRIM44 PSD3 MTFR1 KRT8 RELCH GPRC5A DENND11 ARL6IP1 PLD2 NOTCH2 LAMA3 PUS1 ATP1B1 ID1 COL17A1 MUC4 LY6K OTUD6B ASAP2 GRWD1 PITPNM3 SLC25A23 G3BP2 GPT2 ZDHHC3 CEP83 GRK3 GRTP1 BARX2 SPINT1 RNF126 ALDH3B2 HSPA2 ITK PLCB3 GPR137B PREX1 FAM221A RNF11 PFKFB4 PDK1 TRIOBP NAGA CPEB2 LAIR1 MANBA PIAS2 PPFIBP1 PHGDH PNISR MAP1LC3B VEGFA INTS7 SUMF2 ZBTB7B REL RHPN2 FERMT1 IL16 TM4SF1 CALM3 PGF GATD1 MARCHF5 FANCA APOBEC3G SRC IVL TIMELESS CELSR3 CDK5R1 MEAK7 ACTR2 USP53 NPLOC4 GLTP HSPA4L DUOXA1 SUN1 PARP8 ARID5B ATP2B4 PEX13 GSK3B MFN2 TTC23 TMEM87A GMIP UBB CMIP GPI RABGGTA CD24 DPYSL2 LDLRAD3 ZSCAN30 DUSP7 HEXIM1 ARHGAP18 MBNL1 ELMO3 CCL28 SLC33A2 STING1 ERRFI1 S100A10 CAMSAP3 GLRX TOM1L2 MAST3 ATL2 RASAL2 LRIG3 FAM20B AIG1 BIN1 HEXA KDM1B ERO1A MT-ND5 ZNF460 PAXBP1 FLAD1 NARS1 RAPGEFL1 RAPGEF1 DNAJC21 RBP1 ADGRF1 JAK1 HMBOX1 IMPA2 TMEM54 KIAA0040 SGMS2 DLG1 TNFRSF10B RUVBL1 NUPR1 CTTN FANCE JAML ST3GAL1 POLR3GL THBS3 GPNMB TMOD3 MYBBP1A LSR RGMA MS4A6A MBOAT2 LNX2 NUCB1 CNN3 S100A8 PLS3 RAB29 CALML3 SYT7 GLB1 SMC1B LIMD2 NOL3 CD96 ATP8B2 RIN3 ZNF532 EGLN1 WNT2B MICALL2 PFKP PIM1 MAP3K7 SGPP2 FXYD3 MVK LUC7L3 ZBTB38 LBH CLINT1 APOBR TEAD1 KLF7 ST8SIA4 MCM9 NCAPH2 SLC20A2 SERPINB3 MAPK7 VANGL2 H2AX NCOR2 MAPKAPK5 TFAP2A BMAL2 PTK2B IER3 SNRNP70 POFUT4 GLIPR1 TOP6BL CIZ1 PHLDB2 PFKFB2 SESN3 APMAP PGPEP1 ST6GALNAC6 HMG20B DRC4 HYOU1 INPP5D SLC15A3 IP6K2 FYRD1 CNKSR3 KRT7 RNF187 ZFC3H1 ZNF750 SARAF TTC9 AUP1 SPCS1 CYTH2 PHPT1 IRF1 MARK1 CEP170 TRIM33 VPS8 EPB41L4A GPRIN3 BIRC2 GPR15LG TPD52 BSPRY AHDC1 SGSM2 CSK PLCXD1 CREM SPTLC2 MACF1 SDC4 ENG EIF3B AGO2 ADM MAP7D1 VGLL4 NAMPT NDFIP2 MIB2 MIDN CCDC88A ADAM17 IRF4 NOP53 TWF2 SHTN1 BIK XKR6 S100A14 DUSP1 RSPH3 KRT6B ABCG1 LMNA PFAS MT-ND4L SKAP1 PLCD1 IRX3 KRR1 CEP85L INPP1 SACK1H PSTPIP1 ICAM1 LSP1 MAP3K21 GSTP1 LRP8 HOOK2 SLK RHBDF1 ENAH RND3 UNC13B TCOF1 PLXNA2 CIART MYO1B PER3 IFNAR2 NPNT IL17RC ACAP3 MAT2A RFTN1 AEN FBLIM1 CTSH RFX7 PRPF3 MTCH1 DPH2 IRF2BP2 SP140 LAT SUSD4 NECTIN4 ANO8 MAFK B3GNT5 CA9 GEMIN4 DMWD TMBIM1 SETD6 ACACA CSTB DOCK6 FMO3 TSTD1 H1-3 SMYD2 KRT80 GNL2 ENSA SCRIB GSDMC FASN HOOK1 ETS1 MAP3K3 NUAK2 COMTD1 MCM4 MXD1 CELSR2 GIMAP7 IBA57 HYCC1 TCHP MGAT4A RNF213 OSBPL10 HS3ST3B1 PDE4B WDR90 ARHGAP9 SYNE3 VAMP1 RNF8 MBD1 SCEL CYBA MARK3 LCN2 ADAM15 SLC22A15 ZC3H8 EMC10 CD74 GRAMD1A UBA7 LGALS9 ARID5A MEIS1 TMEM140 TMEM35B PPFIA4 TRIM7 MLKL PNCK NFKB2 E2F2 CAPZB ERBB3 TAOK3 ACKR3 ELF3 ERBB2 CTTNBP2NL TARS1 PLA2G4F TMEM63B MCU DENND2C PTPN14 IFI30 PHLDA2 RHOD MT-CYB RHOF HILPDA CCL5 GNA13 RBFOX2 DGKH CEBPB CD2 TMEM154 GNAI1 FGD4 HES2 NBEAL1 TMEM243 PTGES2 GYPC SEPTIN8 ASPH SOCS7 ITGAL DHCR7 STIM2 OSBPL2 PRP4K CHTOP TRIM29 TRIP10 BOP1 ST3GAL2 NFKBIA CASP8 SHPK INTS11 FAS MICAL1 PTPN22 TRIT1 C1QA HOMER3 AHNAK2 BCL2L2 LRP11 ITPRID2 PER2 PIWIL2 NEDD4L SLC2A3 SPRR3 GTF3C1 LRATD2 KREMEN1 FHL2 CD14 GTPBP4 UBAP2L TFCP2L1 CEACAM5 PLEKHG6 AP1M1 PNN PPFIBP2 SRPRA TMEM185B MEI1 SERPINB5 TGFBR2 PHLDA3 RGS1 PALM2AKAP2 C16orf54 CSAD KCNC4 SNX24 VAPB SAMHD1 SOX4 BTN3A2 RAP1A TRAF3IP3 CALML5 CIITA GTF3C2 KCNK1 EFNB2 CCND3 ABCC5 WDR76 PPP1R14B CTSA EGFR B4GALT2 SRRT MDFI TMEM79 DBNL LIX1L EIF6 DST LAPTM5 RASEF HOXA9 PRAG1 MT-ND6 MAN2B2 BMP2 LRRC8C OXR1 VAV1 ANKS1A CCM2 PIP4K2A PALLD CST7 CYLD AFF4 CD7 WDR27 SEMA4D PTPRK RAB11FIP1 LAMA5 INAVA ARHGEF19 SPTBN2 SENP5 FAM219B DCTN2 OAZ1 ADPRS DCAKD CARD11 NFE2L1 IQSEC1 SREBF2 ITPK1 ACTG1 TTLL5 ARHGAP5 TBC1D10C ZNF598 WAS USP11 TICRR RMND5B ST6GAL1 NOC2L MAP7 KDM2B XPO5 P2RX4 ZRANB2 ATP2C2 DHRS3 PAG1 TTC22 IFI35 SOCS3 HSPA8 PLEKHO1 EFNA1 GRB2 MANBAL SYCP2 DHRS1 ITGB2 LRCH1 IGFBP3 SLC4A7 RAB40C UNC5B PTEN ELOA OVOL1 HSPG2 RGS10 CMTM6 RASA3 MCAT BICD2 PKN1 LYPD3 DUS1L SEPTIN6 ARRDC1 ZNF133 KLF12 PLEKHA1 FAM193B ARGLU1 HERC3 SORL1 ZNF621 STRN4 NAB2 UTP25 RESF1 PKP1 RAB25 CHST11 TMC4 MOB3A HELLS RUNX3 SH3GLB2 CBX7 APOBEC3C GBA2 NOTCH3 DOCK1 HNRNPA2B1 RNF212 SMAD5 CD3D SPOCK2 DAB2IP FCGRT ADAM9 NCK1 SLC2A9 KRT24 ATP5MG CDR2 B4GALT1 KCMF1 TAGAP PLCG2 TRPV1 RDH13 GBP6 KDF1 ATP11B KLF9 LGALS1 DSG2 SOAT1 PPM1M PPP1CB P2RY2 NUP98 EEF1G NT5DC3 ZYX JAK3 TMC8 YBX3 NPR3 MAP3K13 ARIH2 PCYT1A RNASET2 SLC25A39 IFNAR1 GLA SFN CAPG LDLR GRHL2 PLEKHH3 IL21R MYH14 LY6D RBM38 LIG1 CCSER2 NFKBIZ CREB3L2 MKNK2 EHD1 GPR132 CXCR4 GPATCH4 AKR1B1 ALOX5AP VPS53 SLC22A23 STAG1 LRATD1 RASGEF1B SLC7A6 EMP2 CD3E MOCOS LGALSL TGOLN2 DIP2B RTKN FAM114A1 SDF2L1 PPP4R1 PFN2 SERINC2 TAPBP CREBL2 PPP2R3B NUMBL TXLNA TPBG SACK1E DAPK3 MYO10 SMARCC1 FANCC SOD1 FAM111A FOXK1 OTUD7B S100A3 WLS C1QC PLD1 RABGAP1 TBC1D4 CENPP ACSS2 ACSL4 SLC6A6 WDFY2 SP100 PACSIN3 CDKN1B EPHA1 HAS3 PCID2 RCCD1 ATF2 SUSD6 MT-ATP6 SLC43A2 MAP3K9 ADIRF PECAM1 CYTH4 PPIC XPOT S100A13 LAP3 SIPA1L2 ZC3HAV1 KCNK6 PLOD3 PIK3R5 NCF4 INPP4A GMPS EMP1 PSME1 VPS4B INO80C ZFP36L2 RIOK1 IARS1 LONP1 ORAI1 EIF2B5 NR4A3 NOP16 TMEM123 RNF166 TRIP6 CCDC9 PIK3CD LAMC2 L2HGDH XPNPEP1 MPZL2 FLNB SPIN4 CLDN12 EGLN3 RNF141 LASP1 PLEC YWHAZ DYNLT3 ARPC4 CKAP4 EXOSC10 C19orf33 PTPRC ATP9A EYA2 ECM1 RASSF5 KRT6A GIMAP2 FERMT3 SEMA4B HMGXB4 PLOD2 MTSS1 ATP8B1 TNFAIP8 EDN2 LMNB1 PTGR1 CHD4 FGF11 ACP5 KRT10 EPHB4 KRT15 RGS19 ZNF316 ENTPD2 CSTA EPRS1 RAC2 TSR1 GLIPR2 JRK GSTK1 ZSCAN9 PRRG2 ARHGEF28 GPX4 DNAJB9 EHBP1 MGAT2 PGRMC2 BMP7 TICAM1 ARHGAP15 RARS1 AHR GABARAP POLR3D ARHGAP25 AQP3 GCN1 CLEC2D ICAM3 TSC22D2 FHIP1A OSMR TERF2IP H1-2 MEGF6 ARHGDIB RXRA ACTB FAM135A ZNF397 KLK10 NHSL1 USF2 BLZF1 GBE1 A4GALT CENPW PLEKHA7 ADA2 PRCP ARHGEF5 CYP4F11 LFNG M6PR DBN1 DUSP4 S100A9 BBS1 ZNF706 TACC3 MYO6 NCKIPSD NDST1 ADGRL2 WWC1 PIEZO1 PLEKHG3 RHCG PIM2 PKD2L1 KLHL21 S100A6 IFRD2 NPAS2 PTPRF IGFBP2 FN3KRP CMTM3 YAP1 DNAJA3 PPARD LENG8 SMG6 FRK PPP4R2 CERK LTBR CXCL17 MDM4 C3orf52 MT-CO3 RASAL1 EBPL NMU EFNA5 SH3YL1 ACBD3 FMNL1 ZNF692 CTBS GPR87 PLA2G4B ARHGEF26 JAG1 ECHDC2 VASH1 CEP44 MROH1 TTLL12 PKP3 CD52 NRBP2 SLC25A37 IL2RG ABI3 ZFAND1 TMEM120B RRP9 ERC1 KIAA1217 ID2 PPP2R5B DEGS1 ATAD3A THEMIS2 IPO13 ARHGAP45 FOSB STK17B ELF1 WIPF1 PLCL2 CFLAR TMA16 TMX2 NIT2 IRF8 TLE1 KLHDC4 UBAP2 FEM1C CORO1A DDIT4 VIM TMEM131L EPS8L1 GDAP2 ITGB8 ANXA1 ARHGEF37 CCDC88C ANXA5 HOMER1 SIKE1 TCEA3 SLC6A11 NTS FARSB PRSS22 IL10RA FMNL3 PIAS3 SLFN11 TEAD3 FNBP1 KDM3A UTRN TMEM263 GNG12 RAP2B PPP2R2C LRRC1 NBL1 ITPR1 FAM110C SLAMF6 BOD1 KCTD3 PPP1CA ZAP70 ITGA4 LAMB3 MED20 ZNF841 MAGEF1 FOXQ1 PRKACB PSMB9 TLCD3A PUM3 AP1S1 SH2D4A NRIP1 TNFAIP3 DEK SASH3 ZMYND8 SYTL1 SLC18B1 GFOD1 MARK2 P4HA2 KIAA1671 N4BP3 CITED2 ABHD11 RGS12 RNMT PTPN6 CHML CBLC SLC25A10 FRRS1 CAT DAZAP2 ARLN SRSF4 CD81 IQANK1 FGFR2 PRSS8 CLIP1 FUT8 ROCK1 MROH6 E2F1 NOXA1 MYADM CDH1 VPS35L AKNA DKC1 PYGB NFATC3 LRCH4 PATJ PWWP2A KRTCAP3 NIPAL2 VSNL1 JUND BNC1 MAT2B KRT14 PPP1R16B RABAC1 PDLIM5 SMTN NBEAL2 SH2B3 SLC35A3 VSIR KNTC1 FOSL1 PHYHD1 DAPK2 TACC1 SFMBT2 PRPS1 WSB1 COPB1 PARP10 TPD52L2 TBC1D9B ZKSCAN1 STRIP1 PVR ZNF503 LPCAT4 PLEKHG4 SIGIRR CPQ CCDC82 WEE1 SOCS6 GSTO1 PLEKHO2 PRRG4 GSDMD GJA1 PIP5K1A PIK3R1 PLEKHG1 LMTK2 DSC3 CEP250 EFS CASZ1 PARD3 B3GALNT2 STAMBP ACVR1B TIMM44 PSMC3IP CD4 URB1 RAB24 HSF4 PPL TNFRSF1B STAT4 CTIF ENO2 L3MBTL4 F2RL1 RTL8C PIK3CG RIN2 PCBP4 MPP7 RAPGEF5 CSF2RB MRRF SLC6A9 AAMP EVL BAIAP2L1 N4BP2L1 SOWAHC EPB41L1 TXNIP P2RY1 TRPS1 EPCAM TEAD2 MT-CO2 MPZL1 CYB561 BIN2 IFI27 PLXNB2 GLI3 PTPN7 NXPH4 GOLGA3 ITGA2 EIF4G1 KLF5 CCDC69 PDCD11 NUB1 ITM2C LPCAT1 NAPG PDXK ZMYM2 NSMCE3 MXD4 SGK1 DHCR24 CAST CCDC120 ZNF512B ITGB7 PLXNB1 TINCR ULK1 SGPP1 ALG3 FBXO46 PDZK1IP1 MAN2B1 GADD45A NAAA ATF7IP VDAC2 GAREM1 HES1 PSMG3 CTSB SACK1G CHMP4C KLC3 MUC1 SDCBP TGM1 C6orf141 C1orf21 GPC2 ARCN1 SSR2 DDX5 DUOX2 IKZF1 BRIX1 ARHGAP39 FABP5 SLC27A4 MYC NUP155 GJB2 NR2F6 PPDPF RHOH ZNF83 NMD3 SAMD9L SNX33 SH3BP5 ORMDL3 UHMK1 EFNA4 GOLGA2 SH3RF2 CCNL2 ITM2A PITX1 SLC66A2 ANKLE2 TMEM184A ZNF121 LY6E NUP85 EMB PHKG2 AKAP1 CDC42SE2 GABRE LRP1 SH3KBP1 ZBTB25 ATP6V1D TMPRSS11A ATP8A1 COG7 FCMR YTHDC1 FAM107B MGST1 DNAJC5 ITGB5 SMCHD1 IRF7 CSGALNACT2 NET1 AP4M1 DYNC1I2 CTXN1 RBM39 CUL9 TBC1D2B MLLT6 PRDM15 MARVELD3 RASGRP2 DOCK9 LYPD5 SLPI WASF2 CIRBP SERINC5 FRMD8 INTU C1orf116 ANKRD9 RAB38 RIOK3 TTYH3 B2M IPPK PICALM GBP5 MADD CRYBG2 PBX1 ARPC1A TMEM176B IL20RB SLMAP ARL4C ARHGEF10 GMFG SEC14L2 SLC16A1 TBC1D10A TMEM106A PTPRE ARHGEF1 KAZN RGCC EPSTI1 GGT6 PLEK BCL11B CNTRL CXADR RIPOR2 POLE2 RCOR1 LRRFIP2 SYNCRIP APOL2 TRIM2 MTSS2 CEP120 TRIM22 PRPSAP1 FXYD5 ENOSF1 ITPR2 MAP1S STAT5B OBSCN SDHA ELMO1 RFX5 CWC25 IQCB1 NEURL1 KLHL17 PARVG RECQL HIP1R SMARCA4 PAX9 ELAVL2 CEACAM1 KIF13A RASGRP1 GRINA LRRC8A ABCF3 CNPY3 SAMSN1 CES2 ACADVL RHOG BTG2 NFIL3 KANK1 BIRC3 CENPQ JMJD1C S100A16 ZDHHC5 MX2 F11R MACC1 UBQLN4 CNKSR1 MT-ND3 SPRR2A KCTD12 SMARCA2 TNFRSF25 KDM1A SURF4 PISD ARL10 MCC ESRP2 STK3 SHB VOPP1 CDC42BPG MED8 BRD9 UCP2 AMOTL1 GK5 DAAM1 AMN SEMA3F KCNAB2 BICDL2 PIK3IP1 CAMSAP1 SMG5 FOSL2 TMEM40 DENND3 TGFB1 SRRM2 CHAF1A BAIAP2 TP63 CHP1 CYBB AJUBA MAN1A1 ECPAS NINJ1 SDCBP2 VPS13C SLC10A6 CERS3 CCHCR1 MFNG NOD2 ZNF274 CACNA2D3 ISG15 GUK1 ARHGEF16 PPP2R2A CD83 ACAP1 VLDLR NSDHL CSNK1A1 EMC2 BNIPL IFITM2 ACTN4 FER LIMK2 DHRS7 PGM2 IFI44L CARHSP1 DOK2 DDX31 BTF3L4 SLC20A1 TACSTD2 EFNB1 RNASEK LEPROTL1 AK4 CLDN1 TAF10 RBFA EID1 RABGEF1 STK10 AFDN SUN2 DOCK10 SERTAD2 RCL1 CYBC1 FZD6 SPRY2 PRKDC MNMIP1 UBAP1 DOCK2 PFDN5 B4GALNT3 PPP1R13L IRS2 HSF1 CTNNBIP1 CKS2 CDT1 RBM15 PLCH2 FYB1 TPP1 ODR4 EEA1 RAB3IP PPP1R9B OTUD1 SHANK2 GLS ACVR2A FOXN1 ITGA6 TMX4 TMEM43 ANXA2 MGAT4B CLDN4 MPRIP HRAS BCL2 DDX60L EFNA3 NIBAN2 MT1X MCL1 NHSL3 SLC44A5 CRB3 GPBP1L1 CDC42BPB WDR3 CD109 DSC2 FGFR3 GJB6 PPP2R3A NPEPPS SH3D19 C6orf132 NDRG1 ANXA8 TP53I13 SH3BGRL GNA11 PSAP SEPTIN5 SLC7A1 LCK FOXRED2 MAP3K4 FGL2 CELSR1 CA12 PMM2 DDX24 ENO1 ZNF185 HOMER2 POF1B RAP1GAP2 RHOQ MAFG FNBP1L POGK SENP2 ADNP2 JUP LPIN1 MGST2 RUFY3 POLA1 TRAM1 METTL13 HEATR1 GALNT3 COTL1 DNAJB2 CLTB FAM162A RREB1 BTG1 REV1 ARHGEF4 SLC2A1 SH2D3A KRT5 ARID4B MICAL2 GIT2 TNFRSF21 MAL2 CD84 NLN PTPN13 FBXL6 TIMP2 TANC1 COXFA4 CNOT6L PICK1 TNFSF12 STXBP5 ARRB2 SDC1 MAPRE2 DNMBP MSMO1 FAT1 ARK2N MYO1F SELPLG RPRD1A H1-0 JPT2 ZC3H12D LRPAP1 DHX32 DYNC2I2 PDE8A PERP PPTC7 PRXL2A TNS4 MALL MAP4 SACK1B CC2D1A LIMD1 CELF2 EVI2A BCAR3 PHF10 UPP1 SYNRG SCD ARL6IP5 DENND1C EPB41L5 CMTM4 PAK6 CDYL SDR16C5 SERPINB13 ZFYVE21 FAM78A NECTIN1 SPTSSA PODXL2 PDCD4 REEP4 KLHL25 PITPNC1 ARRB1 DDX6 TOMM7 TMEM240 IFI6 ZDHHC13 EVPL SMAD2 U2SURP PLAAT4 RRP1 MDK CEBPD TMPRSS11D SPN PHF19 DVL3 NDFIP1 LTB4R PDCD6IP ACOT11 E4F1 DDHD1 WDR4 PTK7 CTSC TNFRSF10A CARMIL1 TAX1BP3 MST1R ADCY7 CRABP2 MINDY1 MAST4 ADAM19 MYBL2 RASSF3 GTF2IRD1 HK2 PLXNA1 CHCHD6 ENTPD1 FHIP2B HOXD11 RABGAP1L LCP1 IKBKB MIMS1 KAT2A DDX39B RALBP1 PPP1R16A TRAF5 SPIN1 PSMB10 MINDY2 MICALL1 EPHA2 KYAT1 GADD45B STK24 GJB3 PYGL DOCK8 CD53 THBD TNNT1 MBD2 CORO7 MTUS1 FST SEPTIN11 ATM KCTD11 OSBP2 IRX5 ZMYND19 FBXO22 ADCY6 DUSP2 EVI2B PDE4D FYN CAV2 CTSZ LDAF1 SESTD1 SIN3B RASSF2 SOX2 PLEKHG5 MYO19 PLCB2 CD48 CTSS PEDS1 TMEM41A CDC42EP1 STC2 KDM4B DMKN KDM5B AACS ADD1 CHST12 EPN1 CLDN7 COX14 IL36R TNFRSF14 DERA RIMKLB PRKCB OAS2 CYB561A3 EFHC1 SERPINB8 ADGRG1 ANKZF1 SEPTIN9 HSBP1L1 EPB41L4B ALPK3 NT5C2 CDKN1A CCND2 TEX2 GPR183 DENND1B ARHGEF10L TRPV2 RARG PHTF2 KLF2 SMAGP

Column: 41598_2025_89760_MOESM4_ESM.xlsx-Epi7-gene
Genes (1644): JUP SKIL SRGN LAP3 IL10RB VIM SH2B3 LYZ MGAT1 CTSC ELMO1 LMNB2 LPXN CD4 KRT16 SLFN11 GSTP1 DHFR PELI1 CDK1 PLD3 TMC6 CMTM3 PARP8 PIK3AP1 RGMA TXNIP KLHDC4 DLGAP4 TLN1 AP2A2 KIAA0319L FCGRT STK10 TMF1 GBP2 MT-CO2 COX7A2 PTGFRN NTS LGALS1 CYBB SEMA4B THADA MICAL1 MADD BPTF HSPA1A HSPB1 VSIR LPCAT1 NAGA PACS1 ZC3HAV1 SERPINB13 DNASE2 GBP5 IL32 HSD17B11 EPC2 SRPRA RAB25 WDR26 RBBP6 FKBP11 MVP SFMBT2 GIMAP4 DUSP4 NME2 PRXL2A ARHGEF3 KCTD12 TMT1A SH3BP2 GAK DUSP16 ABI3 SLC20A1 HERC4 CTSS ARID5B GNS DMTF1 TMEM54 CITED2 TP63 RELB ZMIZ2 CYLD RASAL3 RAB8B CA2 NR4A2 APOBEC3G VDAC2 F11R OSTF1 KDM2A S100A6 ERICH1 TGOLN2 ATP13A1 PLXND1 CREB3L2 GPR137B GLRX GJA1 PAG1 DDX6 ZNF266 IFITM2 N4BP1 GLG1 LGALS9 SH3BGRL SUGP2 ORAI2 TRIP6 ZNF394 GPNMB ARRB2 RAPGEF1 PARP12 SLC5A3 TAX1BP3 CCDC88C CD40 CCDC82 SH2B1 CPEB2 TNFRSF1B IRF2 CLIP4 IQGAP3 LTBP3 INTS15 MSI2 DIS3L2 PITPNC1 ITGA2 CLSTN3 DUSP10 LCK DDX60L MEX3D RASSF2 CIRBP CDC42SE2 ANKRD10 ZFP36L2 PIM2 CA12 CALML3 NCOA1 TRRAP CHPF2 CD37 RAC2 ITPR2 MED13 PLCG2 KLF5 ARAP2 VASH1 ARHGAP4 TK1 SPOCK2 DAB2IP RUBCN INSIG1 TMEM106A CCDC69 LGMN BCAR3 TMUB2 FSCN1 ELL2 CAV2 WDTC1 XBP1 FMNL1 ALG13 SACK1B RORA IQGAP2 S100A2 GLS RAB11FIP4 ZNF101 RNASEK UNC13D DDX17 EP300 GPCPD1 ASXL2 RNF213 MDM4 IDS PLXDC2 CCND2 CD48 BCL2 CYC1 H1-2 ATP6V1F KLHL5 S100A16 KDM7A MACF1 RARA SUSD6 TCP11L1 CD9 HIPK2 TIMP2 FAM107B ARHGEF6 ZMYND8 NECTIN1 JAK1 SMAD7 STK38 RFTN1 EVL CD3E SLC38A1 ARHGAP27 OXNAD1 TMEM179B FEZ2 CEP128 CTSZ ITGA6 SFN KDM4C APOBR MRTFA FUCA1 SEMA4A MCM2 GIMAP7 CENPW TMEM63A TMEM185A HELZ PECAM1 POLR3GL SH3BP5 UNC93B1 SP140 IL17RA NECAP2 SPARC FUT8 ERCC5 TAF10 BIRC6 BTN3A3 ADPGK STAT2 SLC43A2 EPSTI1 ANXA2 APBB1IP GOSR2 ARID3B CHST11 MAP3K1 USP12 BMP7 GTPBP1 FAM162A IKBKB CAT SEPTIN6 ID2 PTPN1 PITX1 MAP3K11 SERPINB5 SASH3 ALOX5AP TCTA SNX9 TPM2 FBRS CASP8 ABCG1 FHL2 CD96 DENND4A NCKAP1L SLC12A7 GPSM3 CTTN EBNA1BP2 HES1 CSTA SENP7 CCND3 TRIM4 YWHAZ MSN SBNO2 ARSA SAMSN1 HIVEP2 TNFAIP3 PHTF2 DSC3 FASN UHRF1 HEXIM1 ENTPD1 SHKBP1 MICAL2 TBC1D10C GLYCTK CEP85L DENND1C PROM2 DUSP7 HPS5 ABR SIRAL2 JAK3 COL17A1 LIMD2 TAGAP RSRP1 ARHGAP26 PCF11 ARPC1B KRT8 ITSN2 FBLN1 SEC14L1 TENT5C NCOR2 INPP4A SACK1H ENGASE ACAD11 ESYT1 NR4A1 USP3 CORO1A TSC22D3 NFIA MAP7 HYOU1 IRF4 ZC3H12A IL10RA NHSL3 PLXNB2 PALM2AKAP2 PKP3 GMNN NR4A3 SEMA3F YPEL3 NBL1 NFKBIZ RASA3 AKAP11 ZNF609 NLRC5 MAP1LC3B KDM5A SLC6A6 NIBAN2 N4BP2L1 ASAH1 PTGER4 CDH1 DOCK10 TMEM14A S100A14 MIDN RNPEPL1 SYNGR2 LIG1 NAGK PCNX1 KAT2B GLIPR1 SERINC3 IRF6 DEK CYTH4 BCL2L11 TEP1 JMJD1C EPPK1 CD69 ST6GAL1 ZGPAT KCNAB2 GRB2 CYB561A3 SLC7A6 CBX7 ZNF655 PTPRK SH3RF2 RAB29 PHGDH RASSF3 KCNN4 H2BC9 TMEM175 NR3C1 TNK2 TRAF5 FOXO1 MX2 GTF2B TNS4 NECTIN2 SMPD1 SPTAN1 FRMD4B TCEA3 FYN PGS1 H1-4 ABCA2 NR2C2 EVI2B KRT17 SUMF2 PRKD2 GAA ARHGAP18 TAB2 STX10 TRIM29 WWC3 KLF2 CLDN1 CORO7 MARCKS IRS2 MRNIP JUNB PTPRJ STAT4 DSC2 CYBA ACSL4 USP34 FGD3 MYO5A CEMIP2 PALLD NCF4 IAH1 C19orf12 PRCP LPAR2 CNN3 SPPL2A KMT2E CRABP2 SLC11A2 IRF3 HEXA GLI3 GJB3 SELENOP TMC8 KHNYN GIT2 PI4KA RIPOR1 DBNL PGPEP1 MYO19 PPP3CC FCER1G MGAT4A IFI16 KLF6 MAN1A1 CERT1 PACSIN3 ATXN1 RGS2 EML4 TRIM8 TYMS SREBF1 NME1 SAMD9 ATP6V1B2 PIK3CD DHRS7 CREBZF CD14 EPB41 GMIP STX11 CMTM6 ZNF267 TRIM22 TCF19 ADAM10 CA9 ZNF407 LRP10 FAM110C GLB1 PLXNA3 GRK2 KMT2D TENT2 ANTXR2 IKZF2 BTAF1 ZEB2 SAMD9L ADIRF ZBTB7C PCM1 RNASET2 NFIC CXCR4 LCP1 EPS15 ARHGEF16 SSNA1 PRDM1 SELPLG TPST2 CD68 EGLN3 HDAC10 TANK IKZF1 ISG15 MGAT2 ELL RNF130 TOMM20 MSL2 PLEKHO1 RAB27A ST6GALNAC6 RHOT2 TIMP1 MAN2A2 YPEL5 NQO1 DDHD1 GLIPR2 TECPR1 LIX1L PPP4R1 SPSB3 SURF4 ZNF337 NOTCH3 ESYT2 CKAP4 TXNDC17 ZBTB1 ZNF638 PLCB2 HNRNPA0 NCKAP1 DUSP2 ZFYVE16 VEGFA RAB11FIP1 KIAA1671 PPP3CB NPRL3 EMP2 ACP2 PLBD2 CUL1 C1QB USP25 CASP4 SEMA4D ACAP1 RGCC LAIR1 ZNF217 LRCH4 BCOR SPG11 N4BP2L2 INPP5D COX4I1 TPD52L1 PRKCD ELF3 BID ARHGAP45 CDT1 MAPKAPK3 P3H2 SLA BCL3 FGD2 CDH3 TTLL12 H1-0 MAPKAPK2 FNBP4 S100A4 CABIN1 ENAH H3-3A PLEKHG2 GJB2 MYO1F P2RX4 PPM1F TBC1D2B RGS1 CAST MAPRE2 BTN3A1 PTPRC RRM2 SIPA1 MCM3 OTUD1 SCO2 TNFRSF1A TBCB GMFG TPX2 FAM78A CKS1B IRAK4 ARID4B NUSAP1 KLC1 MAX PLEKHG3 SLC15A4 NEMF ROCK1 CHFR LAMB3 SLC35H1 DENND11 LY6D BTBD9 XAF1 TRAF3 CHMP7 ADA2 ITM2C SACK1F PLEKHO2 STX16 FURIN GPR132 HNRNPLL COPB1 APLP2 CREM LAD1 PREX1 ITPR3 CD63 PPIP5K2 IRF7 BCL11B ADGRE5 ARHGAP15 ARHGAP25 TRADD SPRR1B DENND5A IMPA2 TNFSF13 FMNL3 LASP1 PARD3 HERC1 RASGRP2 SCAMP2 CCPG1 OTUD5 MAL2 SFI1 JAML TANGO2 DNAJC1 PNMA1 MOAP1 SMURF2 CSRNP1 IRF8 PCSK7 SPECC1L TC2N WLS SNX29 CBLB CLEC7A TMSB4X RECQL5 UGCG SNX14 LENG8 SESN3 SH3BGRL3 SPG7 GYPC CCNDBP1 TRIM14 REL NBEAL2 SETX ITGAX C16orf54 NFKB2 EEF2 EMP3 ITGB4 ABCA7 ADM FAT2 PTK2B SOX4 DSG3 RHOG ERN1 MX1 FERMT3 NRP1 GCA CNST ZSWIM8 C1R CBX4 DDAH2 TACC1 CDC42SE1 ISG20 VASP JAG1 PLS3 NUB1 RGS19 RETREG3 MT2A KRT7 MAP2K3 MCM4 ZAP70 PTPN7 DENND3 IGFLR1 DENND2D PSAP ZBTB38 PIP5K1C SNRPC FXYD5 DNAJA1 ELK3 SEPTIN11 PNPLA2 CDK13 CRIP1 JARID2 SDC4 CD53 CYTIP MAF HS3ST3B1 GNA11 BACH1 PHF11 CTBS ANKRD12 SDC1 CD2 NSMCE3 ETNK1 BNC1 RIGI ID1 FNBP1 DOCK2 DHCR24 DUSP22 CHD1 FAM53B LFNG MANBA NUCB2 VPS13C CCDC159 SNX20 SIK3 ZFC3H1 KLF4 MAP3K8 PLAT APOL6 PBXIP1 EMP1 EVPL ARRDC2 ITGA4 GGA2 ARL6IP5 FOXQ1 DIP2A CHKB SPINT2 CTNNA1 DOCK11 MAP3K3 SPN PPP1R15B FGFBP1 USP15 PHF12 ELMO2 MTHFR EHD1 PTHLH PSTPIP1 PPP6R2 TMEM9B PLK3 TRAPPC9 CALCOCO1 COMMD7 PICALM BET1L UTRN PER1 DPP7 GALNS MT-CO3 GSE1 IGFBP2 EHBP1L1 TMEM176B ICAM1 IMPDH2 LRRC8C GDI1 FCHSD2 CARD11 TIMM8B PLPP2 APP ATF5 HM13 SLC38A10 C19orf25 IFI44L MT-ATP6 GADD45B PXN RBPJ ATP2B4 CYRIB TSPYL2 TUT7 DEF6 RELT KDM5D MOB3A PTPN22 STK17B MON2 EXOC4 STARD3 IRF1 PTPRE ORAI1 SEL1L3 ATAD2B RHOF IL18BP GPRC5A NUP98 PDE4B UQCRC1 PTTG1IP LCP2 TCIRG1 GNPTAB HOOK1 TNRC6B TTC14 S100A11 TRAF1 CHST12 PARVG TNFRSF14 NEK6 SRSF8 CBX6 HSPA2 NCOA3 PLEK ABCA1 MXD4 UCP2 CLDN7 OAS1 KAZN HAPSTR1 CLUH ATOSA TGFBR1 CREBRF STMN1 RCSD1 CSK LGALS3BP SNX19 BLTP1 SETD1B AIP SH3TC1 SMCR8 ALOX5 PDE4D CSGALNACT2 NAMPT KRT14 BORCS5 ATG16L2 DEDD2 RNF44 TERF2IP NIBAN1 CTSL RASGRP1 SIPA1L1 GRINA ACSL1 MAN2B2 FYRD1 ASS1 SLC4A7 ERLEC1 MGAT5 STAT5A KLHL6 NFKB1 TXNDC11 TRAPPC10 S100A9 PPP1R9B TNFSF12 ITM2A ZNF331 PRR14 SLC15A3 M6PR MYSM1 PHACTR2 FAM89B DNAJB9 CLK1 DTL PDLIM2 CEP120 MUC1 PNPLA6 CDC42EP4 UVSSA DDX5 PIK3CG ETS1 RGS10 DSP KLF12 ST3GAL2 B4GALT1 STK17A SOCS3 NADK EMC10 PPP6R1 DPYSL2 FCMR RASSF5 ATP8A1 CLN3 RUNX2 FLI1 ITPKB TMEM243 PLAAT4 GSDMD FYB1 LBH KRT5 ITGA3 SMCHD1 RIPOR2 NEU1 BAX PPP1R12A KIF13B SPI1 CD81 ENTPD4 GLA PRKCB MYADM ITCH SCAF11 TYK2 FOSB LMBR1L FGFR3 SCLT1 TRIB2 VTI1A BIRC3 MFSD1 KCTD3 ZMYM2 CD6 ACP5 LY6K RFFL SYNE2 WASHC4 SLC2A3 HMGB2 LAT UTY CD3D EGFR EFNB1 PPM1B P2RY11 TACSTD2 PTPRF PDLIM1 OFD1 ADAM19 KRT6A RNF149 CXorf38 RELCH MARK3 KMT2C MBNL1 LAPTM4B MAP4K1 GPC1 LAMA5 MFSD12 CNOT6L NMRK1 VPS37B ZFYVE27 MGRN1 EVI2A GNG2 EHF HPS1 ATP6AP1 SEPTIN1 ENO1 CERK ATP8B2 BMP2K MAP3K14 TP53I13 APBB3 RCAN3 TRANK1 ELOVL5 VAV1 NDUFB9 MTERF4 ATXN2 APOE TOP2A ARHGEF2 NUDT22 GIMAP2 SP100 SLAMF6 FXYD3 ARL4C TNIP2 ANXA8 FOXP1 PIK3R1 MAN2B1 RASA2 GPRIN3 NUMB PIGQ PIK3R5 TSPAN14 CD24 NEURL1B METRNL UBR2 AKNA ATP6V0A2 IFI27 DYRK2 POLD2 PBX1 ARCN1 TNFAIP8 HECTD4 CLEC2D LY75 SFXN3 SIGIRR HERPUD1 ADCY7 NPC1 OGA FUOM ZNF276 PDE7A HERPUD2 TAOK3 RECQL MYH14 SNAP23 AP5Z1 ST8SIA4 TXNDC15 ANXA1 WNK1 LDLRAD4 CXCL16 CCNH SETDB2 STK40 DUSP1 THEMIS2 RUNX3 SYNRG TRIM38 RAB4B NFAT5 CCDC88A ARIH1 TRAFD1 RAP2A TMSB10 RALGDS ZWINT RABGAP1L CREBL2 PIP4K2A LMNA IFNAR2 SQSTM1 SPCS3 CNBP ATP1A1 PCNX2 CTNND1 ENG HELB SLC2A1 IL21R PCLAF RILPL2 CEP170 ITGB7 LIPA ARRB1 AQP3 GPR183 ITK TMEM131L ZNF141 CTSD RHOQ ATP5MC3 NFKBID MT1X STAT5B DLG5 RBL2 TFCP2L1 ZNF800 IRX4 KDM2B MALT1 ZFP36 JMY HPCAL1 CLCN7 AGRN MIF4GD PFDN2 CCDC88B FGL2 NINJ1 TP53INP1 GRHL2 IL7R S100A10 TGFBR2 TPD52 TATDN2 NUP210 CHD2 WIPF1 CKLF TGFB1 PKN1 CSTB ABCD1 SCD ANKRD13D HDGFL3 RNF166 CDKN2A ZC3H12D BOD1L1 SAT1 IFI44 RESF1 MBD2 SMAP2 BICDL1 PARP14 SAMHD1 CMTM7 TSC22D4 CRTC3 GNAQ SKI CD58 B3GNT2 MDFIC FANCA NLRP1 MBP EMB PPP1R13L FHOD1 SOAT1 ABHD12 HCLS1 FAT1 JAK2 USP36 ACSL5 CTSH OGT WAS FBXW4 IL2RG ZYX TTC31 MLLT6 ARHGEF10L SEPTIN9 ASF1B RHOH LRBA NUPR1 MAP4K4 NUDC TNRC18 CIITA NIN NDRG1 LAMA3 BRIX1 TNIK SOCS1 ZNF185 PLP2 EIF4H TUBGCP6 NFATC2 DGKZ SEL1L B2M SSRP1 KIAA0040 APOBEC3C DST HELZ2 ANGEL1 UVRAG KCTD13 CDCP1 LRPAP1 RBM38 ARHGDIB TMEM140 PCMTD2 CREG1 RFX3 EDEM1 MLKL RUNX1 APOL1 MKI67 HELLS PTPRS SSR4 CLASP1 TRPV2 INTS6 TBC1D22A IL16 SERPINB9 CELF2 STOM ESRP2 PLA2G6 CDR2 STK4 IGFBP3 PPM1M SARAF YBX1 RNF4 ZNF516 ACKR3 MYO9B IQSEC1 SP110 C1QC AAK1 CD83 CD52 PPP2R5C LIME1 DUSP5 PARP4 NFKBIA CD109 GNG12 MAVS DAPP1 MCL1 STX4 LSP1 KRT19 PNRC1 MFNG PHC3 EIF4E3 ADAM8 STIMATE TTLL3 USP48 TRAF3IP3 CYBC1 MYO15B ITPR1 BRD10 PFN2 MUC4 PLAUR LYST VAMP1 GRIPAP1 LITAF UBL3 CNTRL IFNAR1 IL2RB NAAA ATF7IP STIM1 BIN1 NUCLEOLIN PKP1 ATP2B1 SORL1 PLPP5 DNM2 DHRS3 PPP1R16B LRCH3 NFIX FABP5 CCSER2 ARHGEF1 LRRK1 PRKCH PSD4 GPATCH8 PPP1R18 ITGB2 PTTG1 SERPINB1 SEC11C IKZF3 FRYL SLC66A3 KLF9 CCL5 PRELID2 LPIN2 CPQ LNPEP AMPD3 RAP2C NABP1 IL13RA1 EDEM3 SHFL JUND IL20RB MAP3K6 ITGAL PSMB10 RIN3 BAIAP2L1 MCM7 ANKRD44 KDM6B ELF1 RHBDF2 PARP10 SLC12A9 KRT15 PRDX2 CDKN1B TMBIM4 CDC42EP3 JMJD6 BTG2 MAN2A1 PKM IER2 XKR6 TTYH3 CYTH1 STING1 TNRC6A MYCBP2 HMOX1 RNF38 LEPROTL1 CDK17 SATB1 DDR1 VOPP1 ATP2A3 CLSTN1 SGPP1 SELL ABHD2 GLCCI1 TPP1 HEXB USP20 LPIN1 GRK6 ADD1 PTPN6 ST3GAL5 MDK RAPGEF6 DIAPH1 CST7 MYO1G VPS13B MYD88 GNA13 AGO4 HCST KIAA1217 ORMDL3 HDAC7 CHIC2 ZDHHC17 NRP2 TIAM1 MEIS1 SLC16A1 ZBTB25 CD7 TRIB1 KREMEN1 CSF2RB ARHGAP30 RND3 RBM33 ESRP1 AOAH PILRB GRK3 CD84 ST3GAL1 RIC1 PAN3 NFATC3 ORMDL1 LYN EPHA2 COXFA4L2 RNF144B TTC7A POLD4 ABTB1 STK39 SLC6A8 YWHAE HTT TRIM5 DOCK8 CSF2RA CDK9 CFLAR MAST3 PCGF3 PGGHG HAVCR2 SMARCA2 NPEPL1 TXNRD2 ACSF3 TOB1 RABAC1 SLAMF7 MFSD6 BCL9L ZMIZ1 PHYKPL PRKACB ATM TRAM1 MS4A6A SLFN5 PCNA BIRC2 SYNE3 PLEKHA2 NDUFS4 NET1 PDCD4 CD99 OAS2 KIFC1 MEF2D BTG1 SPATA13 CTSA ICAM3 PGAP6 ATXN7 COL7A1 PERP ARID2 WDR81 EEIG1 BIN2 ZNF75A DRAM2 MYC INAVA CYFIP2 CDK5RAP3 CPD KMT2A GSTK1 PDCD6IP FMO3 ARID5A PLCL2 REC8 KRT13 PPP4R3A ANXA6 NFKBIE ARAP1 EPC1 ETV6 DOK2 CCM2 DSG2 CALML5 SNRPB TYROBP SSH1 RNF19A SLC12A6 PSMB1 ACAA1 YBX3 S100A8 LTB C1QA MYBL2 ZBTB4 SSH2 DDX3X ARHGAP9 STXBP2 LAPTM5 AHR FNDC3A EFNA1 RBP1 ZDHHC18 CAMTA2 NDUFB7 SFT2D2 MT-ND4 CIMAP1B RASGEF1B ZZEF1 PPFIBP1 MIF PRC1 SKAP1 PRDX6 IFRD1 CPEB4 PIK3IP1 TNS3 GRAMD1A TTC39C COTL1 DPYD GNAI2 PTPN13 SUN2 UBE4A AKAP13 FRMD6 SH3KBP1
